Paper: PMC8322683
Gene lists read by software from the paper's tables and supplementary files (Rummagene). Names were converted to human gene symbols, whatever the organism studied; row order is not kept.

Column: fcell-09-658115.nxml--Host_gene
Caption: The paired tumor tissues and adjacent normal tissues were collected from LC patients (**Table 2**)  Top 10 circRNAs that show differential expression in LC compared with paired normal tissues in patientsPVT1GNB1FIP1L1CCDC125TADA2ANUP153SGPP2GRP126FLNAATAD2
Genes (8): FLNA, FIP1L1, SGPP2, TADA2A, NUP153, ATAD2, GNB1, CCDC125
